Paper: PMC9687645
Gene lists read by software from the paper's tables and supplementary files (Rummagene). Names were converted to human gene symbols, whatever the organism studied; row order is not kept.

Column: biomedicines-10-02911.pdf-3-Chronic
Genes (9): CXCL8, IL10, IL4, IL5, IL6, IL7, MPO, RNASE3, TNF
